Paper: PMC6479060
Gene lists read by software from the paper's tables and supplementary files (Rummagene). Names were converted to human gene symbols, whatever the organism studied; row order is not kept.

Column: 41467_2019_9810_MOESM5_ESM.xlsx-Sheet2-Unnamed_0
Caption: genes involved in apoptosis, cell-cycle arrest, inflammatory response, and immune response were induced (Fig. **1**)  Supplementary Data 1
Genes (1954): AADAC AAK1 ABCA2 ABCA7 ABCA8 ABCB1 ABCB6 ABCB9 ABCC10 ABCC3 ABCD1 ABHD11 ABI3BP ABL2 ABLIM2 ABLIM3 ACACB ACADS ACAP3 ACBD4 ACOT6 ACRV1 ACSF2 ACTB ACTG1 ACTL8 ACTN4 ACVR1 ACVR1C ADA ADAM15 ADAM28 ADAMTS16 ADAMTS6 ADAMTS7 ADCYAP1 ADD2 ADD3 ADGRB2 ADGRB3 ADGRF4 ADGRG3 ADGRG6 ADGRL3 ADHFE1 ADISSP ADNP2 ADTRP AFF2 AFF4 AGMAT AGPAT2 AGPAT4 AGRN AGTPBP1 AGTR1 AIFM3 AJUBA AKNA AKR1B10 AKR1B15 AKT1 ALDH1A1 ALDH1A2 ALDH1A3 ALDH3A1 ALDH3B1 ALDH5A1 ALDH7A1 ALDH8A1 ALDOC ALOX15 ALPK2 AMIGO1 AMOTL2 AMPD3 ANGPTL4 ANK3 ANKFN1 ANKRD1 ANKRD16 ANKRD2 ANKRD39 ANLN ANTXR1 ANXA10 ANXA11 ANXA2R ANXA5 ANXA9 AOC2 AP1B1 AP1M2 APEH APLN APLP1 APOA2 APOBEC3C APOBEC3F APOD AQP3 AR ARAP2 ARC AREG ARFGEF3 ARFRP1 ARG2 ARHGAP18 ARHGAP23 ARHGAP33 ARHGAP44 ARHGAP5 ARHGDIB ARHGDIG ARHGEF37 ARHGEF40 ARID3B ARID5A ARID5B ARL14 ARL17A ARL4D ARL5B ARMCX2 ARRB1 ARRB2 ARRDC4 ARTN ARX ASB9 ASF1B ASIC1 ASIC3 ASRGL1 ATAD3C ATF3 ATL1 ATOH8 ATP10A ATP13A2 ATP13A3 ATP1A3 ATP2B1 ATP5F1D ATP6V0D2 ATP6V0E2 ATP6V1C1 ATP8B3 AURKB AVIL AXIN2 B3GALT4 B3GAT1 B3GAT3 B3GNT5 B4GALNT1 BAAT BACE2 BACH2 BAHCC1 BATF2 BBC3 BCAM BCAT1 BCHE BCKDHB BCL10 BCL11B BCL2A1 BCL2L10 BCL7C BCL9L BDH2 BEST1 BEX1 BEX2 BEX4 BIRC3 BIRC5 BIRC7 BMAL1 BMP1 BMP2 BMP5 BMP6 BMPR1B BNIP3L BOLA1 BRAT1 BRI3BP BRME1 BRPF3 BRSK1 BST2 BTBD6 BTBD8 BTC BTD BTG3 C10orf90 C11orf71 C11orf96 C12orf56 C12orf71 C16orf95 C19orf73 C1QTNF6 C1orf105 C20orf141 C21orf58 C22orf23 C2CD4B C2orf66 C3orf18 C3orf52 C4orf33 C5orf46 C6orf52 C7orf57 C9orf153 C9orf50 C9orf72 CA11 CA3 CA5A CA9 CACNA1C CALB1 CALB2 CALCR CALCRL CALHM2 CALHM5 CALHM6 CALM3 CALML6 CAMK2N1 CAND2 CARD6 CARMIL1 CASP5 CAV1 CAV2 CAVIN2 CAVIN4 CBLB CBR3 CCDC102A CCDC102B CCDC121 CCDC134 CCDC138 CCDC141 CCDC149 CCDC154 CCDC171 CCDC174 CCDC175 CCDC30 CCDC34 CCDC61 CCDC62 CCDC74B CCHCR1 CCL20 CCL26 CCL3 CCN1 CCN2 CCN4 CCN5 CCNA1 CCNA2 CCND3 CCNE2 CCNF CCNG2 CCNJ CCNL1 CCNP CCR10 CD14 CD226 CD27 CD274 CD320 CD37 CD44 CD55 CD70 CD99L2 CDA CDC20 CDC45 CDCA3 CDCA7 CDCP1 CDH10 CDH24 CDK14 CDK6 CDKL2 CDKL3 CDKN1A CDKN1C CDKN2A CDKN2C CDKN2D CDKN3 CDON CDT1 CEACAM19 CEBPB CEBPG CECR2 CELF6 CELSR2 CEMIP CEND1 CENPM CEP68 CEP95 CERCAM CERT1 CFAP141 CFAP20DC CFAP300 CFAP53 CFAP96 CFB CFP CHAF1B CHD2 CHDH CHGA CHIC2 CHMP2B CHRDL1 CHRNA10 CHST1 CHST14 CHST2 CHTF18 CIART CILK1 CISD3 CIT CITED2 CKM CKMT1B CLCN2 CLDN11 CLDN12 CLDN3 CLDN9 CLDND2 CLEC11A CLEC2D CLGN CLK1 CLMB CLMP CLSPN CLTRN CMBL CMKLR2 CMYA5 CNFN CNN2 CNPY4 CNST CNTFR CNTN1 CNTNAP1 COL18A1 COL1A1 COL26A1 COL3A1 COL6A1 COL6A2 COLEC11 COLEC12 COLGALT1 COMTD1 COQ10B COQ8B CORIN CORO1A CORO2B COX18 COXFA4L2 COXFA4L3 CPA4 CPEB1 CPEB2 CPEB4 CPED1 CPLX2 CPO CRABP2 CREB5 CREBRF CRIP1 CRIP2 CRISPLD1 CROT CRYL1 CRYM CRYZ CSF3 CSGALNACT2 CSPG5 CSRNP1 CSRNP3 CSRP2 CST2 CSTA CTF1 CTH CTRC CTSC CTSH CXCL1 CXCL14 CXCL16 CXCL2 CXCL3 CXCL5 CXCL8 CXXC5 CYB561A3 CYBA CYC1 CYGB CYLD CYP11A1 CYP1A1 CYP24A1 CYP2S1 CYP2U1 CYSRT1 CYTH1 D2HGDH DAAM1 DAB2 DACT1 DAG1 DBNDD1 DBNL DCAF4L1 DCAKD DCLK1 DCUN1D3 DCXR DDIT3 DDIT4L DDO DDX10 DECR2 DEDD2 DEF6 DEFB1 DENND2B DENND3 DEPDC7 DEPTOR DGAT2 DGCR6 DHFR DHRS11 DIPK1B DIXDC1 DKK3 DLEU7 DLGAP5 DMD DMRTA1 DNAAF11 DNAI3 DNAI4 DNAJB9 DNAJC12 DNAJC22 DNAJC28 DNAJC30 DNMT1 DNMT3B DOK1 DOK3 DORIP1 DPF1 DPH3 DRAM1 DRAXIN DSCC1 DSEL DUSP1 DUSP10 DUSP16 DUSP19 DUSP2 DUSP5 DUSP8 DUSP9 DYNC2I2 DYRK3 DZIP1L E2F1 E2F2 E2F8 EBPL ECHDC2 EDN1 EFEMP1 EFHD2 EFR3B EGF EHHADH EIF1 EIF1B EIF2AK3 ELAPOR2 ELF1 ELL2 ELMOD1 ELOVL7 EMB EME2 EMP1 EMP2 ENDOD1 ENDOG ENG ENO2 ENPP2 ENTPD7 EPHA3 EPHA5 EPHX1 EPHX2 EPS8 EPS8L2 ERBB2 ERCC2 ERMP1 ERN1 ERO1B ERRFI1 ESAM ESCO2 ESM1 ESPL1 ESR1 ESRRB ETNK2 ETS2 ETV1 ETV2 EVI2B EVPL EXO1 EXOC3L4 EXPH5 F12 F2RL1 FABP6 FADS2 FAM110B FAM110C FAM111B FAM133A FAM167A FAM171A2 FAM181B FAM221A FAM43A FAM50B FANCD2 FAT4 FBF1 FBLN5 FBLN7 FBXO32 FBXO43 FBXO6 FBXW10 FBXW9 FCMR FCRLA FDX2 FDXACB1 FDXR FECH FEM1C FGD3 FGD6 FGF18 FGFBP3 FGFR4 FGG FHAD1 FHIT FHL2 FICD FIGNL1 FILIP1 FITM2 FKBP9 FLACC1 FLOT2 FLT1 FMO4 FN1 FN3K FNDC10 FNDC3A FNIP1 FOLR3 FOSB FOSL1 FOSL2 FOXD1 FOXD3 FOXD4 FOXH1 FOXO3 FOXQ1 FOXRED2 FRMD5 FRZB FSD1L FSIP1 FST FSTL1 FSTL4 FSTL5 FTCDNL1 FTH1 FUCA1 FUOM FYN FZD9 G0S2 G6PC3 G6PD GAB2 GABARAPL1 GABRR2 GAD1 GADD45A GALK1 GALNT10 GALNT16 GALR2 GALT GAMT GARIN1A GARIN5A GAS2L1 GAS6 GATA5 GATD1 GBP1 GBP3 GBX2 GCC1 GCDH GCHFR GCNA GCNT1 GCNT3 GCNT4 GCSAM GDF15 GDF9 GDPD5 GEM GFPT1 GFPT2 GFRA2 GGN GHDC GID4 GIMAP2 GINS1 GINS2 GJB7 GJC1 GJD3 GK GKN2 GLB1L2 GLIS1 GLTPD2 GLUL GMFG GNAI2 GNAT2 GNAZ GNG11 GNG3 GNGT1 GOLGA4 GOLGA6C GOLGA7B GOLGA8B GOLGB1 GORAB GPAA1 GPBP1 GPC1 GPC2 GPCPD1 GPR137B GPR141 GPR153 GPR157 GPR160 GPR162 GPR19 GPR22 GPR27 GPR34 GPR35 GPR37 GPR39 GPX3 GRB10 GRIP1 GRK5 GRTP1 GSC GSDMB GSDMD GSTA4 GSTK1 GSTM1 GSTM2 GSTM4 GSTO2 GTPBP2 GTSE1 GTSF1L GUCA1B GYG2 GYS2 H1-3 H2AC14 H2AC15 H2AC17 H2AC20 H2AC8 H2BC13 H2BC15 H3C12 H4C5 HACL2 HAGHL HAL HAPSTR1 HAUS5 HAVCR2 HBE1 HBEGF HBP1 HBQ1 HCFC1R1 HDAC9 HECA HELLS HENMT1 HERPUD1 HEXIM2 HFE HGD HGH1 HHIP HIRIP3 HIVEP2 HIVEP3 HJURP HK2 HKDC1 HLA-DMA HLA-DOB HMGA2 HMGN3 HMGN5 HMX2 HMX3 HOMER1 HOPX HOXA13 HOXA4 HOXA5 HOXA6 HOXB13 HOXB3 HOXB6 HOXB9 HPDL HRCT1 HRK HS3ST2 HS3ST6 HSD17B3 HSD17B6 HSD17B8 HSP90B1 HSPA12B HSPA13 HSPA2 HSPA5 HSPA6 HSPB3 HSPB6 HSPBAP1 HSPG2 HTR1B HTR7 HVCN1 HYAL1 HYAL2 ID1 ID3 ID4 IDH2 IDO1 IER3 IFI16 IFI30 IFI44L IFI6 IFITM1 IFITM2 IFITM3 IFNE IFT20 IGF2BP2 IGFBP4 IGFL1 IGFLR1 IGFN1 IGSF1 IGSF6 IKBKE IKZF2 IL11 IL11RA IL12A IL13RA2 IL18RAP IL1A IL1B IL1RN IL21R IL22RA1 IL23A IL24 IL31RA IL32 IL33R IL36B IL36G IL36RN IL37 IL6 IL6R INF2 INHBA INHBE INSL4 INSL5 INSYN2A IRAK1BP1 IRAK2 IRF4 IRX4 ISYNA1 ITGA2 ITGA2B ITGAX ITGB3 ITGB5 ITM2C ITPKB JADE2 JAG2 JAK3 JMJD1C JMY JPH1 JPH2 JRK JUN JUND JUP KANK2 KAZALD1 KBTBD7 KBTBD8 KCNAB2 KCNE2 KCNG2 KCNIP3 KCNJ14 KCNJ8 KCNK6 KCNMA1 KCNN4 KCNQ3 KCNS3 KCNT2 KCP KDM3A KDM6B KDM7A KEL KHDRBS3 KHK KIAA0825 KIAA2013 KIF11 KIF18B KIF1A KIF20A KIF22 KIF26A KIF27 KIFC1 KLB KLF11 KLF6 KLF7 KLHDC7B KLHDC8B KLHL11 KLHL13 KLHL21 KLHL24 KLHL25 KLHL29 KLHL3 KLHL38 KLK1 KLK14 KLLN KLRC2 KNTC1 KREMEN2 KRT19 KRT34 KRT4 KRT8 KRT80 KRT81 KRT86 KRTAP5-1 KRTCAP3 KYAT1 L3MBTL1 LAMB4 LAMC3 LAMP3 LAT LAT2 LBH LCP1 LDHD LGALS8 LGI2 LGR4 LHFPL2 LHX9 LIAT1 LIF LIG1 LIG4 LIMCH1 LIPG LMF2 LMNA LMNB1 LMNB2 LMO4 LMOD1 LOC391322 LONRF1 LONRF3 LOX LOXL1 LPCAT4 LPL LRFN1 LRFN4 LRIF1 LRP1 LRP2BP LRP3 LRP4 LRP5 LRRC20 LRRC26 LRRC45 LRRC8C LRRCC1 LRRIQ3 LRRN2 LSMEM1 LTBP1 LTBP3 LURAP1L LVRN LY6E LYG1 LYL1 LYPD6 LYRM9 LYSMD3 LYZ LZTFL1 LZTS3 MAF MAFF MAFK MAGEE1 MAGIX MALL MAML2 MAN1B1 MANEAL MANSC1 MAP1LC3B MAP1LC3B2 MAP3K6 MAP3K9 MAP4K2 MAP7D2 MAPK11 MAPK12 MAPT MARCHF2 MARCHF3 MARCKS MARCO MATK MATN2 MATN3 MB MBLAC1 MCF2L2 MCL1 MCM10 MCM2 MCM3 MCM4 MCM5 MCM6 MCMDC2 MCTP1 MECOM MECR MED10 MEF2A MERTK MESP1 MEST METRN MFSD2A MGST2 MICALL1 MIEF2 MILR1 MIMS2 MIOX MIS12 MKI67 MLC1 MMAA MMACHC MMP1 MMP10 MMP11 MMP14 MMP15 MMP3 MNS1 MNX1 MORC3 MORN1 MORN3 MOSPD1 MPND MPP2 MPZL2 MRAP2 MRC2 MRPL12 MRPL16 MRPL4 MRPS34 MSI1 MT1B MT1F MT1G MT1H MT1X MT2A MTARC1 MTHFD2L MTURN MXD1 MYCL MYH10 MYL9 MYLIP MYO5C MYOM3 MYRIP N4BP2 N4BP3 NAAA NAGA NAMPT NAP1L3 NAT14 NAT16 NBEAL2 NCAM1 NCAM2 NCAPD2 NCAPD3 NCEH1 NCF2 NCKAP5 NCKAP5L NCOA3 NDNF NDRG1 NDRG2 NDRG4 NDST4 NDUFB7 NDUFS7 NDUFS8 NECTIN4 NEDD9 NEFH NEFL NEK2 NEK6 NELFA NES NEURL1B NEURL3 NFE2 NFIL3 NFKB2 NFKBIA NGF NHERF1 NHERF2 NHLRC1 NICOL1 NINJ2 NIPAL1 NIPAL3 NIPAL4 NIPSNAP1 NIPSNAP3A NKAP NKX2-8 NKX3-1 NKX6-1 NLGN3 NLRC4 NLRX1 NME3 NME4 NMU NOL3 NOTCH3 NPC1 NPC1L1 NPR1 NPTX1 NR1D1 NR1D2 NR1I3 NR2E3 NR4A1 NR4A2 NR4A3 NRARP NRBF2 NRBP2 NREP NRG4 NRGN NRIP3 NRN1L NT5E NT5M NTHL1 NUAK2 NUCB2 NUDT1 NUDT10 NUDT16L1 NUDT22 NUDT7 NUDT8 NUP210 NUPR1 NXF1 OAS3 OASL OCIAD2 OCLN ODAD3 ODF1 OIP5 OLAH OLFM2 OLFM3 OLFML2A OLFML3 OMA1 OPLAH OPTN OR6M1 ORC1 OSBPL5 OSBPL7 OSCAR OSER1 OSGEPL1 OTUD1 OVGP1 OXLD1 P2RX6 P2RY2 P2RY6 P3H3 P3H4 P4HTM PABIR3 PABPC1L PACSIN3 PAFAH1B3 PAGE1 PAK3 PALMD PAQR4 PAQR8 PARP1 PARP10 PARP9 PASK PBK PBX1 PC PCDH1 PCDH20 PCDH9 PCDHB13 PCDHB14 PCDHB16 PCK1 PCLAF PCLO PCYOX1 PCYOX1L PCYT1B PCYT2 PDCD10 PDCD1LG2 PDE2A PDE4A PDE4DIP PDE7B PDE8B PDGFRB PDGFRL PDK4 PDP1 PEA15 PEAR1 PEBP1 PELI1 PER1 PEX11G PFDN2 PFKFB2 PFN2 PGAP2 PGAP3 PGM3 PGP PHF21B PHLDA1 PI3 PICK1 PIDD1 PIF1 PIGA PIGQ PIGS PIGZ PIK3C2B PIMREG PIN1 PINLYP PITX1 PKD1L2 PKMYT1 PKN3 PKP3 PLA2G10 PLA2G4C PLA2G7 PLAC1 PLAC8 PLAC8L1 PLAC9 PLAT PLAU PLBD2 PLCD1 PLCE1 PLEKHH3 PLEKHM1 PLEKHO1 PLIN2 PLK1 PLLP PMAIP1 PMCH PMEPA1 PNLIPRP3 PNPLA8 PNRC1 PODXL2 POF1B POLA2 POLE POLE2 POLR2E POLR2L POP1 POP5 PP2D1 PPARA PPFIBP2 PPIF PPIL6 PPL PPM1F PPP1R14C PPP1R18 PPP2R3A PPWD1 PRADC1 PRDM16 PRDX2 PREX1 PRIM1 PRKAB2 PRKAG2 PRMT7 PRNP PROCA1 PROX1 PRPF40B PRR11 PRR7 PRSS23 PRXL2B PSCA PSMB10 PSMB9 PSRC1 PTGES2 PTGFRN PTGS2 PTHLH PTK2B PTK7 PTPDC1 PTPN18 PTPN2 PTPN6 PTPRB PTPRH PTPRN PTPRR PVRIG PXMP2 PXMP4 PYCR3 QPRT QRICH2 QTGAL RAB22A RAB26 RAB33A RAB39B RAB3IP RAB5A RAB8B RABGEF1 RAC2 RAC3 RALA RAP1B RAP1GAP RAPSN RARB RARG RASAL1 RASD1 RASEF RASL10B RASL11A RASSF4 RASSF5 RASSF7 RASSF9 RB1CC1 RBKS RBM44 RBMS3 RBP4 RBP7 RCCD1 RCN3 RCOR2 RDM1 RECQL4 REEP6 RELB REM2 RFX8 RGS11 RGS16 RGS2 RGS3 RGS9 RHCG RHOBTB1 RHOBTB2 RHOD RHPN1 RIBC2 RIMS4 RIOK3 RIPK2 RNASEH2A RND3 RNF112 RNF13 RNF145 RNF157 RNF19B RNF208 RNF6 ROBO4 ROGDI RORA ROS1 RPH3A RPL22L1 RPS17 RPS6KA2 RPS6KA3 RPS6KA6 RRAD RRAGC RRAGD RRM2 RSAD2 RSPO3 RSRP1 RTN1 RUBCNL RUNX2 RUNX3 RWDD2A RYBP S100A3 S100A4 S100A9 S1PR5 SAC3D1 SACK1A SACK1B SACK1D SACK1G SAMD13 SAMHD1 SAP25 SAPCD2 SARS2 SAT1 SBK3 SBSN SCARA3 SCARA5 SCARB1 SCG2 SCG5 SCGB3A2 SCN1B SCN3A SCN3B SDC1 SDC3 SDC4 SDSL SEC14L4 SEC61G SECTM1 SEL1L SELENBP1 SELENOK SELENOS SEMA3B SEMA4G SEMA6B SEPHS2 SEPTIN1 SEPTIN6 SERPINB11 SERPINB3 SERPINB8 SERPINB9 SERPINF2 SERTAD1 SERTAD4 SESN2 SGCG SGTB SH2D3A SH2D3C SH2D5 SH3BGRL2 SH3TC1 SHC2 SHMT1 SHOX2 SIAH1 SIDT2 SIGMAR1 SIPA1 SIRT1 SIX2 SKA2 SKIDA1 SKIL SKP2 SLAMF7 SLC12A9 SLC16A14 SLC16A5 SLC19A2 SLC22A15 SLC22A17 SLC23A3 SLC25A1 SLC25A10 SLC25A11 SLC25A23 SLC25A33 SLC25A35 SLC25A37 SLC27A5 SLC29A1 SLC29A4 SLC2A3 SLC2A4RG SLC30A2 SLC31A2 SLC33A1 SLC33A2 SLC35B2 SLC35D2 SLC35G1 SLC35G5 SLC37A4 SLC38A1 SLC39A10 SLC39A14 SLC39A3 SLC39A8 SLC41A2 SLC44A2 SLC44A3 SLC46A3 SLC4A11 SLC4A8 SLC51B SLC6A12 SLC8A1 SLC9B1 SLF1 SLFNL1 SLITRK5 SLITRK6 SLU7 SLX4 SMAD6 SMAD7 SMCR8 SMIM1 SMIM43 SMKR1 SMO SNAI2 SNCAIP SNCG SNORC SNRNP25 SNTA1 SNX16 SNX9 SOCS2 SOCS3 SOD2 SORT1 SOX18 SOX2 SOX4 SOX8 SPAG9 SPATA17 SPATA20 SPATA33 SPATC1L SPC24 SPDYA SPDYE8 SPHK1 SPIN4 SPINK1 SPINK13 SPINK4 SPMIP6 SPR SPRED3 SPRR2D SPRY2 SPSB2 SPTBN4 SPTLC3 SRFBP1 SRP19 SRPX SRSF12 SSBP3 SSBP4 SSH3 ST3GAL5 ST8SIA4 STAC3 STAT4 STC1 STING1 STK31 STK32A STMN3 STOML1 STRA6 STRIP2 STX3 STX4 STX5 SUCNR1 SULT1C2 SULT2B1 SUN3 SUOX SUPV3L1 SVEP1 SWT1 SYF2 SYNE1 SYNGR1 SYNPO2 SYT5 SYT7 SYTL3 TACC3 TAF13 TAF1A TAF1D TAL2 TAMALIN TANC2 TANK TAS2R5 TBC1D15 TBCD TBPL1 TBX1 TBX19 TCAF2 TCAP TCEAL9 TCF19 TCIM TCIRG1 TCP11L2 TCTA TDP2 TEDC1 TEDC2 TEKTIP1 TERT TESMIN TEX264 TFAP2E TFEB TFPI2 TFR2 TGFB2 TGFB3 TGIF1 TGM2 THBD THEM6 THRA THSD7A THYN1 TICAM1 TICRR TIMP2 TINCR TIPARP TIPE1 TK1 TLE1 TLE6 TLR3 TM4SF1 TM4SF20 TMCC2 TMCC3 TMEM100 TMEM106C TMEM107 TMEM121 TMEM129 TMEM139 TMEM141 TMEM143 TMEM14A TMEM154 TMEM158 TMEM160 TMEM175 TMEM177 TMEM179 TMEM184A TMEM201 TMEM217 TMEM238 TMEM253 TMEM31 TMEM37 TMEM39A TMEM40 TMEM41B TMEM45A TMEM81 TMEM88 TMEM8B TMPO TMSB15A TMSB4Y TMT1B TMTC4 TNC TNFAIP2 TNFAIP3 TNFAIP6 TNFRSF1A TNFSF13B TNRC6C TNS2 TNS3 TNS4 TOMM40L TONSL TOP2A TOR3A TP53 TP53AIP1 TP53I11 TP53INP1 TP53INP2 TPBG TPCN2 TPMT TPP1 TPPP3 TRAM1 TRAM1L1 TRAPPC3L TRDN TREM1 TRERF1 TRIB1 TRIB3 TRIM14 TRIM22 TRIM25 TRIM36 TRIM45 TRIM46 TRIM54 TRIM67 TRIM69 TRIOBP TRPT1 TSC22D2 TSGA10 TSHZ1 TSLIG2 TSLP TSPAN15 TSPAN4 TSPAN8 TSSK4 TSSK6 TUBB4A TXNIP TXNRD2 TYMS TYSND1 UBAC1 UBE2B UBE2T UBE2W UCHL3 UCN UCN2 UCP2 UFM1 UFSP1 UGCG UHRF1 UNC5B UNC5D UNC93B1 UNG UPP1 USH1C USP18 USP2 USP36 USP53 UST UTP25 UTRN VAMP1 VAMP8 VANGL1 VASH2 VAV3 VAX2 VEGFA VEGFC VEPH1 VGF VIT VPS26B VPS37B VSIG10L VSIR VTCN1 VWA1 VWA5A VWA8 VWDE WDR45 WDR76 WDR91 WFDC10B WIPI1 WNK4 WNT10B WNT16 WSB1 XBP1 XIAP XKRX XRCC3 XYLT2 YOD1 YPEL2 YPEL4 YPEL5 ZBTB10 ZBTB21 ZBTB34 ZBTB43 ZC3H12A ZC3H12C ZCCHC7 ZDBF2 ZDHHC11 ZDHHC12 ZEB2 ZFAND2A ZFAND5 ZFP36 ZFYVE1 ZG16B ZHX2 ZIC5 ZMYM3 ZNF140 ZNF165 ZNF189 ZNF219 ZNF222 ZNF267 ZNF30 ZNF341 ZNF350 ZNF354C ZNF414 ZNF432 ZNF467 ZNF474 ZNF512B ZNF57 ZNF589 ZNF618 ZNF622 ZNF697 ZNF705G ZNF724 ZNF749 ZNF76 ZNF792 ZNF827 ZNF841 ZP4 ZSCAN10 ZSCAN31 ZSWIM4 ZWINT
